Paper: PMC8477535 (part 14 of 25)
Gene lists read by software from the paper's tables and supplementary files (Rummagene). Names were converted to human gene symbols, whatever the organism studied; row order is not kept.

Column: 12943_2021_1419_MOESM24_ESM.xlsx-C25_EC-3-Unnamed_0; 12943_2021_1419_MOESM24_ESM.xlsx-C25_EC-3-Gene
Caption: well as activation markers such as MX1 and S100A8 in keratinocytes (Fig. S8E-F, Table S**23**)  Additional file 24: Table S23
Genes (182): A2M, ACAP2, ADAM15, ADIRF, AFG3L2, AHNAK, AKR1C3, ANXA11, AOPEP, AP1S2, APP, ARL15, ARMC10, ASAP1, ATP1A1, ATP5F1D, ATP8A1, B3GNT2, BAG1, CAPN2, CAST, CCDC3, CCDC50, CCDC85B, CCN2, CD34, CD74, CEBPD, CLEC14A, CLTB, CMTM8, COXFA4, CREG1, CRTAP, CST3, CTSF, CTSH, CTSL, CXCL14, CYC1, CYYR1, DAP, DCN, DEK, DMKN, DNAJB1, DSG1, EBPL, EIF4A3, ENPP2, ERC1, ETS2, EVA1C, FAM174C, FAM50A, FKBP9, GAS6, GLUD1, GMDS, GNB2, GSN, HES4, HLA-DRB1, HLA-DRB5, HOXD9, HPCAL1, HSPA1A, HSPA1B, IFNGR2, IGFBP2, IGFBP3, IGFBP4, IGFBP7, ITM2B, JAK1, KDELR2, KLF2, KLF3, KLHDC2, KRAS, KRT1, KRT14, KRT2, KRT5, KRTDAP, KTN1, LAMP1, LGALS7, LGALS7B, LIFR, LRMDA, LRRFIP1, LY6D, LYSMD2, MAN2C1, MAP1LC3A, MAP1LC3B, MARCKSL1, METTL9, MMP24OS, MT-ATP8, MT-ND1, MT-ND2, MT-ND3, MTCH1, MYRIP, MZT2B, NEBL, NENF, NFKBIA, NICOL1, NPDC1, ODC1, PARVB, PCBP1, PDCD4, PERP, PITHD1, PLEC, PNPLA2, PODXL, PPM1G, PRELID1, PSIP1, PTMS, PTP4A3, RAC1, RBM17, RCN1, RCN2, REEP3, RNF126, RPL23A, RPL27, RPL27A, RPL31, RPL32, RPL34, RPL35, RPL35A, RPL36, RPL37, RPL37A, RPL38, RPL39, RPS11, RPS18, RPS2, RPS21, RPS25, RPS27, RPS28, RPS29, RPS4Y1, RRP1B, S100A14, S100A2, SERP1, SFN, SLBP, SNX9, SORBS3, SOX18, SPAG9, STUB1, SUN2, SYNGR2, TBC1D8, TCIM, TGFBR2, THSD7A, TIMP3, TLK1, TTC19, UBE2E3, YBX1, YBX3, YWHAH, ZBTB16, ZDHHC24, ZFP36L2, ZYX

Column: 12943_2021_1419_MOESM24_ESM.xlsx-C26_DC-2-Unnamed_0; 12943_2021_1419_MOESM24_ESM.xlsx-C26_DC-2-Gene
Caption: well as activation markers such as MX1 and S100A8 in keratinocytes (Fig. S8E-F, Table S**23**)  Additional file 24: Table S23
Genes (43): ATP1B1, C1QA, C1QB, C1QC, CD1C, CD83, CHCHD10, COTL1, DAPK1, DUSP2, HLA-DRB5, IFITM1, IFITM2, IL1R2, LTB, MARCKSL1, MT-ATP8, MT-ND3, NENF, NFKBIA, ODC1, PLBD1, PSME2, PTMS, RAC1, RGCC, RPL23, RPL27, RPL27A, RPL32, RPL34, RPL35, RPS11, RPS18, RPS21, RPS23, RPS27, RPS28, RPS4Y1, SLC25A33, TPM1, ZC3H12A, ZFAND5

Column: 12943_2021_1419_MOESM24_ESM.xlsx-C28_FB-6-Unnamed_0; 12943_2021_1419_MOESM24_ESM.xlsx-C28_FB-6-Gene
Caption: well as activation markers such as MX1 and S100A8 in keratinocytes (Fig. S8E-F, Table S**23**)  Additional file 24: Table S23
Genes (6): CHCHD10, CPSF1, OTUD7B, PGP, PRELID1, PRSS23

Column: 12943_2021_1419_MOESM13_ESM.xls-C0_TC-1-Unnamed_0; 12943_2021_1419_MOESM13_ESM.xls-C0_TC-1-Gene
Caption: after initial sampling (Fig. 7 A). The single malignant clone (Fig. 7 B-C, Tables S10-S**12**)  Additional file 13: Table S12
Genes (147): A1BG, AHNAK, AHR, ANXA1, ANXA2, APRT, ARF5, ARHGDIB, ARPC2, ATP1B3, ATP5ME, ATP6AP1, ATP6V0C, BATF, BIN1, BTG1, C1QBP, C20orf204, CAPG, CCL17, CCL19, CD55, CD74, CEMIP2, CITED2, CLDND1, CNDP2, COX5A, CREM, CSRNP1, CST3, CST7, CTSH, CYBA, CYCS, DNAJB6, DUSP1, DUSP2, DUSP4, DUT, EEF1B2, FGFBP2, FKBP5, FSCN1, FTH1, FXYD1, FXYD2, FXYD7, GAPDH, GEM, GIMAP1, GIMAP2, GIMAP4, GIMAP7, GUK1, GZMB, H1-10, H1-4, H2AX, HERPUD2, HLA-DPA1, HLA-DPB1, HLA-DQA1, HLA-DRA, HLA-DRB1, HNRNPAB, HSPB1, IDH2, IDS, IER2, IL9R, ISCU, IVNS1ABP, JTB, JUN, KHDRBS1, KLRC1, KRT14, KRT5, KRT6A, LAGE3, LCP1, LGALS1, LGALS7B, LRP1B, LSP1, LTB, MPG, MRPL41, MSN, MTLN, MYDGF, MYH9, MYL12A, NDUFA3, NONO, NOP53, P4HB, PDIA3, PFKFB3, PFN1, PNRC1, POLR2L, PTPRC, RACK1, RALY, RASAL3, RGCC, RGS1, ROMO1, RSRP1, S100A8, SAMSN1, SARAF, SDF4, SERP1, SIT1, SLC38A2, SPOCK2, SRGN, STK17A, TAGLN2, TERF2IP, THEMIS, TMA7, TMPRSS11E, TMSB4X, TMUB1, TNFAIP3, TNFRSF18, TOMM7, TPGS1, TPM4, TRADD, TRAT1, TRIM4, TRIR, TSC22D3, UBC, UQCR11, WDR1, XCL1, XCL2, YBX1, ZC3HAV1, ZFP36L1, ZNF800

Column: 12943_2021_1419_MOESM13_ESM.xls-C1_TC-2-Unnamed_0; 12943_2021_1419_MOESM13_ESM.xls-C1_TC-2-Gene
Caption: after initial sampling (Fig. 7 A). The single malignant clone (Fig. 7 B-C, Tables S10-S**12**)  Additional file 13: Table S12
Genes (108): A1BG, AHNAK, AHR, APRT, ARF5, ARHGDIB, ATP5F1E, ATP5ME, ATP6AP1, ATP6V0C, BATF, BIN1, BTG1, C1QBP, C20orf204, CAPG, CCL17, CD6, CD63, CD70, CD74, CITED2, COX17, CSF2, CST3, CYBA, DCTN1, DDX5, DUSP1, DUSP2, DUT, EEF1B2, FKBP5, FSCN1, FXYD1, FXYD2, FXYD7, GIMAP1, GIMAP2, GIMAP4, GIMAP6, GIMAP7, H1-10, HLA-DPA1, HLA-DPB1, HLA-DQA1, HLA-DRA, HLA-DRB1, HNRNPAB, HSPB1, ID3, IDH2, IDS, IER2, IFITM3, KHDRBS1, KLRC1, KRT14, KRT5, LAT2, LCP1, LGALS1, LGALS7B, LRP1B, LSP1, LTB, MPG, MRPL41, MTDH, MYDGF, MYH9, NDUFA3, NDUFB1, NOP53, P4HB, PFN1, PJA2, PLP2, PNRC1, POLR2L, PTGER4, ROMO1, RTN4, S100A8, SCML4, SDF2L1, SDF4, SERP1, SIT1, STK17A, TERF2IP, TMA7, TMEM165, TMEM97, TMPRSS11E, TMUB1, TOMM7, TPGS1, TPM4, TRADD, TRAT1, TRIR, TSC22D3, UQCR11, UXT, XCL2, YBX1, ZNF800

Column: 12943_2021_1419_MOESM13_ESM.xls-C2_DC-1-Unnamed_0; 12943_2021_1419_MOESM13_ESM.xls-C2_DC-1-Gene
Caption: after initial sampling (Fig. 7 A). The single malignant clone (Fig. 7 B-C, Tables S10-S**12**)  Additional file 13: Table S12
Genes (180): ADA2, AHNAK, AHR, ALDH2, APRT, ARPC4, ATF3, ATP5F1E, ATP5ME, ATP5MJ, ATP5MK, ATP6AP1, ATP6V0C, AURKAIP1, BATF, BTG1, C1QBP, CALHM6, CAST, CD163, CD3D, CD3E, CD55, CD69, CD83, CDC50A, CIMAP1B, CITED2, COPS9, COX17, COX5A, COX6C, COX7C, COX8A, CST3, CTSS, CTSW, CXCL16, CXCL2, CXCL3, CYBA, CYBB, DAB2, DNAJB1, DUSP1, DUSP2, DUT, DYNLL1, ELOB, FAM110A, FAU, FGFBP2, FGL2, FKBP2, FKBP5, FKBP8, FTH1, GADD45B, GBP5, GCH1, GLUL, GNG10, GNS, GOLPH3, GZMB, H1-10, HLA-DPA1, HLA-DPB1, HLA-DQB1, HNRNPAB, HNRNPD, HSPA1A, IDH2, IER2, IFI27, IL18BP, IL32, IRF8, ITM2A, JPT1, JUN, KHDRBS1, KRT14, KRT5, LAP3, LCP1, LGALS2, LGALS7B, LMNB1, LST1, LTB, LYZ, MAFB, MAN2B1, MAP1S, MAP3K8, MIF, MKKS, MLEC, MMP9, MRC1, MRPL20, MRPL41, MRPL52, MT2A, MTDH, MTLN, MYDGF, NDUFA1, NDUFA3, NDUFB1, NDUFB2, NDUFB7, NOP53, NR4A2, OTULINL, P4HB, PABPC1, PARP14, PDIA3, PET100, PFN1, PHLDA2, PNRC1, POLE4, POLR2L, PSAP, PSENEN, PTPRCAP, RAB14, RASGEF1B, RBKS, RGS2, RHOB, RNF149, ROMO1, RTN4, S100A4, S100A6, S100A8, S100B, SDF4, SEC61G, SEC62, SELENOH, SELENOW, SERF2, SERP1, SERPINA1, SLC27A3, SNRNP70, SPI1, SRGN, SRSF2, STAT1, STX11, TAGLN2, TERF2IP, TGFBI, TMA7, TMEM165, TMEM258, TMUB1, TOMM5, TOMM7, TPGS1, TPM1, TPM4, TRADD, TRIR, TSPO, TUBA1A, TXNDC17, TYMP, UBL5, UQCR11, UQCRQ, WARS1, YBX1, ZEB2

Column: 12943_2021_1419_MOESM13_ESM.xls-C3_TC-3-Unnamed_0; 12943_2021_1419_MOESM13_ESM.xls-C3_TC-3-Gene
Caption: after initial sampling (Fig. 7 A). The single malignant clone (Fig. 7 B-C, Tables S10-S**12**)  Additional file 13: Table S12
Genes (107): ACAP1, AHR, ARPC5, ATP5F1E, ATP5ME, ATP6V1F, BANF1, BATF, BTG1, C1QBP, CCL17, CCL19, CCL5, CCR10, CD6, CITED2, COPZ1, COX5B, CST3, CST7, CTSC, CYBA, DDX24, DUSP1, DUSP2, DYNLL1, EEF1A1, FAM110A, FOS, FOXP3, FXYD2, GOLPH3, GZMB, H1-10, HNRNPAB, HNRNPD, HSPB1, IER2, IFITM3, ITM2B, JUN, JUNB, KGD4, KHDRBS1, KRT14, KRT5, KRT6A, KRT7, LGALS7B, LMNB1, LTB, MCL1, MLEC, MRPL57, MT2A, MTDH, MTLN, MYCBP2, NAA38, NDUFA1, NDUFA3, NDUFB2, NKG7, NME3, NOP10, NOP53, PFN1, PNRC1, POLR2L, PSMB8, PTGES3, PTPRCAP, RABAC1, RASAL3, ROMO1, RTN4, RWDD1, S100A8, SDF4, SEC61G, SELENOH, SELENOW, SERP1, SFPQ, SMAP2, SNRNP70, SNX20, SON, SRSF2, STK17A, TCF25, TERF2IP, TMA7, TMEM60, TMOD3, TMSB10, TMUB1, TOMM7, TPGS1, TRIR, TSPO, TYMP, UBL5, UQCR10, UQCRQ, YBX1, ZFP36

Column: 12943_2021_1419_MOESM13_ESM.xls-C4_TC-4-Unnamed_0; 12943_2021_1419_MOESM13_ESM.xls-C4_TC-4-Gene
Caption: after initial sampling (Fig. 7 A). The single malignant clone (Fig. 7 B-C, Tables S10-S**12**)  Additional file 13: Table S12
Genes (167): AHR, ATP5F1E, ATP5IF1, ATP5ME, ATP5MF, ATP5MJ, ATP6V0B, BATF, BTG1, C11orf98, C1QBP, CAST, CBR1, CBX3, CCL17, CD70, CHCHD2, CHURC1, CIAO2B, CITED2, COPS9, COX6B1, COX6C, COX7B, COX8A, CPNE2, CRIP1, CST3, CSTB, CTSC, CTSW, CXCL13, CYBA, CYCS, DHX36, DNAJB1, DUSP1, DUSP2, DUT, DYNLL1, EEF1A1, EIF2S2, EOLA2, FGFBP2, FKBP5, FKBP8, FOXP3, GATA3, GOLPH3, GRSF1, GZMB, H1-10, HCST, HLA-DPA1, HLA-DPB1, HLA-DQA1, HLA-DQB1, HLA-DRA, HLA-DRB1, HLA-DRB5, HMGA1, HNRNPAB, HNRNPD, HSP90AB1, HSPB1, HSPD1, HSPE1, ID3, IER2, IFI44L, IL32, IL7R, JUN, JUNB, KHDRBS1, KLF2, KRT10, KRT14, KRT5, KRT6A, KRT7, KRT81, LGALS7B, LSM2, LTA, MAF1, MCL1, MGAT1, MIF, MRPL20, MRPL52, MRPS15, MT1X, MT2A, MTDH, MTPN, MYCBP2, NCR3, NDUFA1, NDUFA3, NDUFB1, NDUFB11, NDUFB2, NDUFC1, NHP2, NKG7, NME2, NOP53, NUDT16L1, PA2G4, PET100, PFN1, PNRC1, POLR2F, POLR2L, PPP1CC, PRF1, PSMB3, PSMD4, PTGER4, PTMA, PTPRCAP, RASAL3, REX1BD, RGS1, ROMO1, RTKN2, RTN4, RUVBL1, S100A4, S100A6, S100A8, SDF4, SEC61B, SEC61G, SEC62, SELENOH, SELENOW, SERF2, SERP1, SFPQ, SFT2D1, SLAIN2, SLC25A5, SNRNP70, SNRPB2, SRSF2, STK17A, SYTL1, TCF25, TERF2IP, TMA7, TMUB1, TOMM7, TPGS1, TRADD, TRIR, TSPO, TUBA1B, UBL5, UQCC2, UQCR10, UQCR11, XRCC5, YBX1, ZFP36, ZNF800

Column: 12943_2021_1419_MOESM13_ESM.xls-C5_BC-Unnamed_0; 12943_2021_1419_MOESM13_ESM.xls-C5_BC-Gene
Caption: after initial sampling (Fig. 7 A). The single malignant clone (Fig. 7 B-C, Tables S10-S**12**)  Additional file 13: Table S12
Genes (154): ANXA1, ARL6IP1, ATP5F1E, ATP5MF, BANK1, BLOC1S6, BTG1, C12orf57, CCL17, CCL5, CD24, CD3D, CD3E, CD63, CD69, CD70, CD99, CHI3L2, CISH, CITED2, CLNS1A, COX5B, COX6A1, COX7B, COXFA4, CRIP1, CST3, CST7, CSTB, CTSC, CTSW, CXCR4, CYBA, CYCS, DUSP1, DUSP2, DUT, DYNLL1, EEF1A1, EIF1, EMP3, EZR, FAU, FCER2, FGFBP2, FOS, FXYD2, GBP1, GBP4, GBP5, GIMAP7, GPR183, GZMB, H2AZ1, HAPLN3, HCST, HMGB1, HNRNPAB, HNRNPD, HSPB1, IER2, IFI27, IFI44L, IFITM1, IGLL5, IL32, IL4R, IL7R, IRF1, ITM2A, JUN, JUNB, KHDRBS1, KLF6, KLRB1, KRT14, KRT5, KRT7, KRT81, KRT86, LAMTOR4, LAPTM5, LGALS1, LGALS3, LGALS7B, MAL, MIF, MT2A, MTDH, MX1, NDUFA1, NDUFA3, NKG7, NOP53, OST4, PDIA3, PFN1, PLAC8, PLP2, PNRC1, POLR2L, PSME2, RNASEK, ROMO1, RTN4, S100A10, S100A11, S100A4, S100A6, S100A8, SAMSN1, SEC62, SELENOW, SERF2, SERP1, SFPQ, SFXN1, SH3BGRL3, SKAP1, SLC25A5, SNX29, SON, SPI1, SQSTM1, SRSF2, STAT1, STK17A, SYPL1, TAP1, TCF25, TERF2IP, TIMP1, TMA7, TMEM258, TMUB1, TOMM7, TRANK1, TRIM22, TRIR, TSC22D3, TSPO, TXN, TXNIP, UBE2L6, UQCR11, UVRAG, UXT, VDAC2, VIM, VPREB3, YBX1, ZFP36, ZFP36L2, ZNF800

Column: 12943_2021_1419_MOESM13_ESM.xls-C6_TC-5-Unnamed_0; 12943_2021_1419_MOESM13_ESM.xls-C6_TC-5-Gene
Caption: after initial sampling (Fig. 7 A). The single malignant clone (Fig. 7 B-C, Tables S10-S**12**)  Additional file 13: Table S12
Genes (114): AHR, ARL6IP5, ATP5F1E, ATP5ME, ATP5MF, ATP5MK, ATP6V0B, BTG1, BTG2, CAST, CCL17, CCT2, CD3D, CD82, CD9, CITED2, COPS9, COX17, COX7B, COX8A, CST3, CTSC, CYBA, DDX24, DNAJA2, DUSP1, DUSP2, DUT, EEF1A1, FKBP1A, FXYD2, GZMB, HLA-B, HLA-DRA, HNRNPAB, HSP90AB1, HSP90B1, HSPA5, HSPB1, HSPD1, IER2, IL2RG, ITM2A, ITM2B, JUN, JUNB, KHDRBS1, KRT14, KRT5, KRT7, KRT81, LAG3, LGALS7B, LMAN1, LMNB1, LTB, MAL, MCL1, MESD, MIF, MRPL52, MT2A, MTDH, MYC, NAP1L1, NDFIP2, NDUFA1, NDUFA3, NDUFB1, NDUFB2, NFKBIA, NHP2, NME2, NOP53, PAG1, PCNA, PET100, PFN1, PNRC1, POLR2L, PPIB, PRRC2C, PTGER4, PTMA, RAB14, RNF149, ROMO1, RPA3, RTN4, S100A6, S100A8, SDF4, SEC61B, SEM1, SEPTIN11, SERP1, SFPQ, SLC25A5, SMS, SON, SPN, STK17A, SYTL1, TCF25, TERF2IP, TMA7, TMUB1, TOMM7, TRIR, TXN, UBL5, UQCRQ, YBX1, ZNF800

Column: 12943_2021_1419_MOESM13_ESM.xls-C7_MPh-Unnamed_0; 12943_2021_1419_MOESM13_ESM.xls-C7_MPh-Gene
Caption: after initial sampling (Fig. 7 A). The single malignant clone (Fig. 7 B-C, Tables S10-S**12**)  Additional file 13: Table S12
Genes (168): A1BG, A2M, ACP5, ACTB, AHNAK, ALOX5AP, ANXA1, APRT, ATF3, ATP5MC1, ATP5MC2, ATP5ME, ATP5MG, ATP5MJ, ATP6V0C, BATF, BCAT1, BTG1, C1QA, C1QBP, CALHM6, CCL17, CCND2, CD163, CD3D, CD52, CD63, CD68, CD69, CD70, CITED2, COA4, COPS9, CORO1A, COX5A, CSF2, CST3, CST7, CTSB, CTSD, CTSL, CTSS, CTSW, CTSZ, CXCL2, CXCL3, CXCL8, CYBA, DHRS9, DUT, EEF1B2, EGLN3, EHBP1L1, EIF1AX, FAU, FGFBP2, FGL2, FOSB, FTH1, FTL, FXYD2, GIMAP7, GLUL, GPNMB, GTF2A2, GZMB, H1-10, HINT1, HLA-DPB1, HMGN2, HMOX1, IER2, IFI27, IFITM1, IL2RG, IL32, IL7R, INSIG1, IQGAP2, IRF8, ITM2A, IVNS1ABP, KHDRBS1, KLF4, KLRB1, KRT10, KRT14, KRT5, KRT7, KRT81, LCK, LDHB, LGALS2, LGALS7B, LGMN, LIMD2, LST1, LTB, LTC4S, LYVE1, LYZ, MIF, MLEC, MRPL52, MRPS6, MS4A6A, MSR1, MTDH, MTLN, MYO5A, NCF1, NCR3, NDUFA3, NKG7, NLRP3, NME2, NOP53, NR4A2, NR4A3, NUPR1, OST4, PER1, PFN1, PIM2, PLD3, PNRC1, POLR2L, PPM1N, PRMT7, PSAP, PTMA, PTPRCAP, RAC2, RGS2, RNASE1, RNF130, ROMO1, S100A10, S100A8, S100A9, SAT1, SDF4, SEC61G, SELENOP, SLC40A1, SLC5A3, SNRNP70, SNRPD3, SPI1, SRGN, STK17A, TAGLN2, TERF2IP, TGFBI, TMA7, TMUB1, TNFRSF4, TOMM5, TOMM7, TPGS1, TRADD, TRIR, TYMP, UQCR11, VAT1, VEGFA, YBX1, ZNF331

Column: 12943_2021_1419_MOESM13_ESM.xls-C8_TC-6-Unnamed_0; 12943_2021_1419_MOESM13_ESM.xls-C8_TC-6-Gene
Caption: after initial sampling (Fig. 7 A). The single malignant clone (Fig. 7 B-C, Tables S10-S**12**)  Additional file 13: Table S12
Genes (125): A1BG, AHNAK, AHR, ARF5, ARHGDIB, ATP5ME, BATF, BTG1, C12orf75, C1QBP, C20orf204, CAPG, CCL17, CD55, CD6, CD70, CD74, CITED2, COA4, COX17, COX5A, CSF2, CST3, CST7, CYBA, DDIT4, DDX24, DUSP1, DUSP2, EEF1B2, FABP5, FGFBP2, FKBP11, FTH1, FXYD2, GIMAP1, GIMAP4, GIMAP7, GSPT1, GZMB, H1-10, H2AX, HLA-DPA1, HLA-DPB1, HLA-DRA, HLA-DRB1, HNRNPAB, HNRNPD, HSPB1, IDH2, IER2, IL10, IRF1, ITM2A, JUN, KHDRBS1, KLRC1, KRT14, KRT86, LAG3, LCP1, LGALS7B, LMNB1, LRP1B, LSP1, LTB, MB, MIF, MLEC, MPG, MRPL41, MRPL52, MTDH, MTLN, MYDGF, MYL12A, NDUFA1, NDUFA3, NEDD9, NFKB2, NONO, NOP53, OSBPL5, PA2G4, PET100, PFN1, PNRC1, POLR2L, PRDX2, PTGER4, PTP4A3, RALY, RANBP1, RGS1, ROMO1, RTN4, S100A8, SARAF, SDF4, SEC61G, SERP1, SFPQ, SIT1, SLC1A5, SLIRP, SNRPF, SRGN, SRSF2, STK17A, TAGLN2, TCF25, TERF2IP, TIGIT, TMA7, TMEM165, TMPRSS11E, TMUB1, TNFRSF18, TPM4, TRAT1, TSC22D3, UBC, XCL2, YBX1, ZNF800

Column: 12943_2021_1419_MOESM13_ESM.xls-C9_TC-7-Unnamed_0; 12943_2021_1419_MOESM13_ESM.xls-C9_TC-7-Gene
Caption: after initial sampling (Fig. 7 A). The single malignant clone (Fig. 7 B-C, Tables S10-S**12**)  Additional file 13: Table S12
Genes (115): ACTB, ARF6, ARPC5, ATP5F1E, ATP5MC3, ATP5ME, ATP5MJ, BTG1, CBX3, CCL17, CHURC1, CITED2, COPS9, COX5B, COX6A1, COX6C, COX7C, COX8A, CRIP1, CST3, CST7, CTSC, CTSW, CYBA, DUSP1, DUSP2, DUT, EEF1A1, FXYD2, GOLPH3, GSPT1, GZMB, H1-10, H3-3A, HLA-DRA, HLA-DRB1, HNRNPAB, HNRNPD, HSPB1, ICOS, IER2, IFI44L, IL32, ITM2B, JUN, KHDRBS1, KLF2, KRT10, KRT14, KRT5, KRT7, LAMTOR4, LGALS7B, MIF, MT1X, MT2A, MTDH, MTLN, NCR3, NDUFA1, NDUFA13, NDUFA3, NDUFB11, NDUFB2, NKG7, NME2, NOP53, PA2G4, PARP1, PFN1, PIM2, PNRC1, POLR2L, PPP1CA, PRR13, PSMB9, PTGER4, PYCARD, RASAL3, ROMO1, RSRP1, RTN4, S100A6, S100A8, SARAF, SDF4, SEC61B, SEC61G, SEC62, SELENOH, SELPLG, SERP1, SET, SLC25A5, SLC2A3, SNRPE, SNRPF, SRP14, STK17A, TCF25, TERF2IP, TMA7, TMSB10, TMUB1, TRADD, TRAPPC6A, TRIR, TSPO, TSTD1, TXNIP, UBL5, UQCR10, UQCR11, UQCRQ, YBX1

Column: 12943_2021_1419_MOESM13_ESM.xls-C10_FB-1-Unnamed_0; 12943_2021_1419_MOESM13_ESM.xls-C10_FB-1-Gene
Caption: after initial sampling (Fig. 7 A). The single malignant clone (Fig. 7 B-C, Tables S10-S**12**)  Additional file 13: Table S12
Genes (300): A1BG, ABCA8, ABLIM1, ACKR3, ADAMTSL4, ADD3, ADH1B, ADM, ADRA2A, AEBP1, AHNAK, AHNAK2, AHR, AKR1C1, AKR1C2, AKR1C3, ALDH1A3, ANGPTL1, ANGPTL2, ANK2, ANXA1, ANXA2, APCDD1, APLP2, APOD, APOE, ARPC1B, ASPN, ATF3, ATOX1, ATP5ME, ATP5MG, ATP5MJ, ATP6V0C, BOC, BTG1, C1QBP, C1QTNF3, C7, CALHM6, CCL19, CD248, CD34, CD40, CD44, CD46, CD55, CD82, CD9, CDC42EP5, CDKN1A, CEBPB, CFD, CHN1, CHRDL1, CIAO2B, CILP, CIMAP1B, CISD1, CLEC11A, CLEC3B, CLIC4, CNIH1, COL12A1, COL14A1, COL18A1, COL6A5, COPS9, COX17, COX5A, CSDE1, CSRNP1, CSRNP3, CSRP2, CST3, CTSC, CTSH, CTSS, CXCL1, CXCL12, CYBA, DBN1, DCN, DDAH2, DDX24, DDX5, DIO2, DNAJB1, DPM3, DPYSL3, DUSP1, DUT, EEF2, EFEMP1, EGR1, EIF2S2, ELN, EMILIN1, EMP1, EPDR1, ETHE1, EXOSC4, FADS2, FAU, FBN1, FDPS, FGL2, FHL1, FKBP1A, FN1, FOS, FOSB, FSTL1, FTH1, FXYD5, GALNT16, GAPDH, GFPT2, GNA14, GNG10, GOLPH3, GPC3, GPR137, GPX3, GSN, GUCY1B1, GZMB, H1-10, HAPLN3, HLA-A, HLA-B, HLA-F, HNRNPD, HS3ST3A1, HSPB6, HTRA3, IER2, IER3, IFI16, IFITM1, IFITM2, IFNGR1, IGFBP5, IGFBP6, IGFBP7, IL18BP, IL32, IL4I1, IL6, ISCU, ITGA1, ITM2C, JTB, KCNE4, KHDRBS1, KLF10, KLF4, KRT14, KRT5, LGALS7B, LGR4, LMCD1, LMNA, LOXL1, LRRC32, LRRN4CL, LSP1, LTB, LTBP3, LTBP4, LUM, MAP1A, MARCKS, MFAP5, MGP, MGST1, MLEC, MMAB, MPZL1, MT1A, MXRA5, MYC, MYDGF, NAP1L1, NDUFA13, NDUFA3, NDUFB1, NFKB2, NME3, NOP53, NPC2, NR4A1, NR4A2, NR4A3, NTRK2, OLFML3, P3H4, P4HB, PAM, PDGFRL, PDIA3, PDLIM3, PET100, PFN1, PHACTR2, PHLDA2, PI16, PLA2G2A, PLAC9, PLAU, PNRC1, PODN, POLR2L, POSTN, PPP1R15A, PRELID1, PRSS23, PSMB10, PSME2, PTGDS, PTGIS, PYURF, RAB24, RAI14, RAMP3, RARRES2, RBP5, RBPMS, RNASEK, ROMO1, RTN4, S100A10, S100A8, SCARA5, SCG2, SDC2, SDF4, SEC62, SELENOH, SELENOM, SELENOP, SEMA3C, SERP1, SFPQ, SFRP4, SLAMF8, SLC39A8, SLC66A3, SLIT3, SOD3, SPARC, SPHK1, SPIB, SPTBN1, SRPX, STEAP2, STK17A, SUB1, SVEP1, SYPL1, TAGLN2, TCF25, TGFBR3, THBS2, TIMP3, TMA7, TMEM165, TMEM176A, TMEM176B, TMEM205, TMEM258, TMEM35B, TNFAIP6, TNXB, TOMM7, TP53I13, TPBG, TPGS1, TPM1, TPM4, TPPP3, TRADD, TRIR, TSC22D3, TSPO, TUBA1A, TUBB2A, TUBB3, TYMP, UAP1, UBC, UBL5, UQCR11, UQCRQ, VAT1, VCAN, YAP1, YBX1, ZFHX4, ZFP36L1

Column: 12943_2021_1419_MOESM13_ESM.xls-C11_DC-2-Unnamed_0; 12943_2021_1419_MOESM13_ESM.xls-C11_DC-2-Gene
Caption: after initial sampling (Fig. 7 A). The single malignant clone (Fig. 7 B-C, Tables S10-S**12**)  Additional file 13: Table S12
Genes (107): ACTG1, AHR, ALDH2, ANXA1, AQP3, ARHGDIB, ARL6IP4, ATP5ME, ATP6V0C, BATF, BTG1, C1QBP, CALR, CAST, CD1A, CD3E, CITED2, CLDN1, CNBP, COPS9, COX5A, CST3, CTSC, CTSW, CYBA, DNASE1L3, DUSP1, DUSP2, FAM110A, FKBP1B, FTH1, GAPDH, GPR171, GPSM3, GZMB, H1-10, HCST, HLA-DQB2, HNRNPAB, IDH2, IER2, IGFBP7, IL32, ISCU, ITM2A, JUN, KHDRBS1, KLRB1, KRT14, KRT5, KRT7, LAG3, LAP3, LGALS2, LGALS7B, LPAR6, LSP1, LTB, LYZ, MLEC, MPEG1, MRPL41, MT2A, MTDH, MYDGF, NDUFA3, NKG7, NOP53, NPM1, P3H2, PABPC1, PDIA3, PET100, PFN1, PHLDA2, PNRC1, PPA1, PPP1CC, PPT1, PSAP, RGCC, RTN4, S100A4, S100A6, S100A8, SAMHD1, SDF4, SERP1, SLC27A3, SPI1, SUSD3, TACSTD2, TAGLN2, TCF25, TERF2IP, TMA7, TMSB4X, TMUB1, TOMM7, TPGS1, TRADD, TRIR, TUBA1A, TUBB, TYMP, UBE2D2, YBX1

Column: 12943_2021_1419_MOESM13_ESM.xls-C12_TC-8-Unnamed_0; 12943_2021_1419_MOESM13_ESM.xls-C12_TC-8-Gene
Caption: after initial sampling (Fig. 7 A). The single malignant clone (Fig. 7 B-C, Tables S10-S**12**)  Additional file 13: Table S12
Genes (89): AHR, ARF5, ATP5ME, ATP6AP1, ATP6V0C, BATF, BTG1, C1QBP, C20orf204, CCDC34, CCL17, CDKN2C, CITED2, COX17, COX5A, CST7, CYBA, DUSP1, DUSP2, EEF1B2, EIF2S2, FGFBP2, FXYD2, GIMAP1, GIMAP2, GIMAP4, GIMAP7, GPSM3, H1-10, H1-5, H2AX, H4C3, HNRNPAB, HNRNPD, HSPB1, IDH2, IER2, KHDRBS1, KLRC1, KRT14, LAGE3, LCP1, LGALS7B, LMNB1, LRP1B, LTB, MIF, MLEC, MRPL16, MRPL41, MT1E, MT1X, MT2A, MTLN, MYDGF, NDUFA3, NDUFB1, NOP53, P4HB, PA2G4, PET100, PFN1, PNRC1, POLR2L, PRDX2, PYCARD, RACK1, RALY, RANBP1, ROMO1, RTN4, SDF4, SERP1, SFPQ, SIT1, SLC25A6, SLIRP, SMIM12, SNRPE, SRSF2, STK17A, TAGLN2, TERF2IP, TMA7, TMPRSS11E, TMUB1, TOMM7, XCL2, YBX1

Column: 12943_2021_1419_MOESM13_ESM.xls-C13_TC-9-Unnamed_0; 12943_2021_1419_MOESM13_ESM.xls-C13_TC-9-Gene
Caption: after initial sampling (Fig. 7 A). The single malignant clone (Fig. 7 B-C, Tables S10-S**12**)  Additional file 13: Table S12
Genes (95): AGGF1, AHNAK, AHR, ANXA1, ANXA2, ARF5, ARHGDIB, ARPC2, ATP5MC2, ATP5ME, ATP6AP1, BATF, BTG1, C12orf75, C1QBP, C20orf204, CAPG, CCL17, CD6, CD63, CD74, COX5A, CST3, CST7, CYBA, DUSP1, DUSP2, FKBP5, FSCN1, FXYD2, GIMAP1, GIMAP4, GIMAP7, H1-10, H2AX, H4C3, HLA-DPA1, HLA-DPB1, HLA-DRA, HLA-DRB1, HNRNPAB, HNRNPD, HSPB1, IDH2, IDS, IER2, JTB, KHDRBS1, KLRC1, KRT14, KRT5, LCP1, LDHA, LGALS7B, LMNB1, LRP1B, LTB, MAF1, MPG, MRPL41, MSN, MTDH, MYDGF, NDUFA3, NDUFB1, NOP53, OSBPL5, PDIA3, PFN1, PGK1, PNRC1, PRDX2, RALY, RASAL3, ROMO1, RTN4, S100A8, SEPTIN11, SFPQ, SNRNP70, SRGN, SRSF2, STK17A, TAGLN2, TERF2IP, TMA7, TMEM165, TMUB1, TOMM7, TPGS1, TRIR, TSC22D3, UHRF1, XCL2, YBX1

Column: 12943_2021_1419_MOESM13_ESM.xls-C14_TC-10-Unnamed_0; 12943_2021_1419_MOESM13_ESM.xls-C14_TC-10-Gene
Caption: after initial sampling (Fig. 7 A). The single malignant clone (Fig. 7 B-C, Tables S10-S**12**)  Additional file 13: Table S12
Genes (19): BTG1, CYBA, DUSP1, FXYD2, GIMAP1, GIMAP7, IER2, KLRC1, KRT14, LGALS1, LGALS7B, LRP1B, LTB, NOP53, PFN1, PNRC1, TMSB4X, TMUB1, YBX1

Column: 12943_2021_1419_MOESM13_ESM.xls-C15_KC-Unnamed_0; 12943_2021_1419_MOESM13_ESM.xls-C15_KC-Gene
Caption: after initial sampling (Fig. 7 A). The single malignant clone (Fig. 7 B-C, Tables S10-S**12**)  Additional file 13: Table S12
Genes (96): ACKR4, ACTG1, ADIPOR1, AHR, ALDH2, ALDOA, ANXA1, ANXA2, APOE, ATF3, ATP1B3, BTG1, CD69, CD9, CDC42EP1, CIMAP1B, CITED2, CRIP2, CST3, CST7, CYBA, DSTN, DUSP1, DUSP2, EEF1A1, EEF2, EZR, FHL2, FTH1, FXYD2, GAPDH, GIMAP7, H1-10, H2AX, HNRNPAB, IER2, IER3, IL32, IL33, JUN, KLF5, KRT10, KRT17, KRTDAP, LAMB3, LAMC2, LCP1, LDHA, LGALS7B, LTB, LTB4R, LTB4R2, MAFB, MGST2, MIB2, MMP7, MT1X, MTDH, MYDGF, NDUFA3, NOP53, NUAK2, PABPC1, PDLIM4, PERP, PFN1, PKM, PNRC1, POLR1D, RHOB, S100A4, S100A8, SDC4, SDF4, SERPINB2, SERPINB5, SFPQ, SREBF1, SRSF2, SYNGR2, SYTL1, TAGLN2, TCF25, TM4SF1, TMA7, TMUB1, TNC, TNFRSF12A, TPGS1, TPPP3, TRADD, TUBB2A, TYMP, VIM, YBX1, ZC2HC1A

Column: 12943_2021_1419_MOESM13_ESM.xls-C16_TC-11-Unnamed_0; 12943_2021_1419_MOESM13_ESM.xls-C16_TC-11-Gene
Caption: after initial sampling (Fig. 7 A). The single malignant clone (Fig. 7 B-C, Tables S10-S**12**)  Additional file 13: Table S12
Genes (146): ABCF1, ACAA1, ANXA1, APRT, ATOX1, ATP5F1E, ATP5ME, ATP5MK, BATF, BHLHE40, BTG1, C1QBP, CAST, CBLB, CCL17, CCND2, CCR10, CD40LG, CD70, CITED2, COA3, COP1, COPS9, COX17, COX6C, CPNE2, CST3, CSTB, CTSC, CTSL, CXCL13, CYBA, CYCS, DKC1, DNAJC15, DNPH1, DOHH, DUSP1, DUSP2, DYNLL1, EIF1AX, ELOB, EMP3, FAM110A, FKBP5, FOXP3, FTL, GAPDH, GLRX, GLUD1, GOLPH3, GRSF1, GSPT1, GZMB, H1-10, H2AX, HLA-B, HLA-DPB1, HLA-DQA1, HLA-DRB1, HLA-DRB5, HMGA1, HNRNPAB, HNRNPD, HSPB1, IER2, IFNG, IKBIP, IL1R2, IL2RA, IL32, ITM2A, ITM2B, ITM2C, JPT1, KHDRBS1, KRT14, KRT5, KRT7, LGALS7B, LMNB1, LSM10, LTB, LY75, MIF, MLEC, MRPL20, MRPL24, MRPL52, MRPS24, MTDH, MTLN, MYDGF, NBAS, NDUFA3, NDUFAF3, NDUFB1, NOP10, NOP58, PA2G4, PABPC4, PET100, PFN1, PIM2, PNRC1, POLR2F, PPP1CC, PRDX2, PTPRCAP, RAB14, RAB33A, RAD51C, RAP1A, RASAL3, ROMO1, RTN4, S100A4, S100A6, SDF4, SEC61G, SERP1, SFPQ, SFT2D1, SH2D2A, SLC1A5, SLIRP, SNRPE, SRGN, SRSF2, STK17A, SYTL3, TCF25, TERF2IP, TMA7, TMEM165, TMEM258, TMUB1, TPGS1, TRADD, TRAF1, TYMP, UCP2, UQCRQ, YBX1, YDJC, ZNF800

Column: 12943_2021_1419_MOESM13_ESM.xls-C17_TC-12-Unnamed_0; 12943_2021_1419_MOESM13_ESM.xls-C17_TC-12-Gene
Caption: after initial sampling (Fig. 7 A). The single malignant clone (Fig. 7 B-C, Tables S10-S**12**)  Additional file 13: Table S12
Genes (26): AHR, BTG1, CD69, DHX36, DUSP1, FAU, G3BP1, GIMAP4, GIMAP7, HSPA5, IER2, IL10RA, ITGB1, LAMP2, LGALS1, NACA, NF1, PFDN5, PNRC1, PTPRC, S100A4, S100A6, SAMHD1, SLC38A1, TMPRSS11E, TMSB4X

Column: 12943_2021_1419_MOESM13_ESM.xls-C18_EC-1-Unnamed_0; 12943_2021_1419_MOESM13_ESM.xls-C18_EC-1-Gene
Caption: after initial sampling (Fig. 7 A). The single malignant clone (Fig. 7 B-C, Tables S10-S**12**)  Additional file 13: Table S12
Genes (119): ACTG1, ADM5, AHNAK, AHR, ALPL, ANXA1, ATP5MC3, ATP5ME, BTG1, C1QBP, C2CD4B, CALD1, CAV1, CCL19, CCN1, CCN2, CD55, CDC42EP5, CH25H, CITED2, CLIC4, COX17, COX6A1, COX8A, CST3, CTSW, CYBA, DUSP1, EEF1B2, EIF1B, FAM110D, FILIP1L, FLNB, FN1, FTH1, GAPDH, GOLPH3, GZMB, H1-10, H2AX, HCST, HES1, HNRNPAB, HNRNPD, HSPG2, ID1, IER2, IGFBP7, IL32, JUN, KHDRBS1, KPNB1, KRT10, KRT14, KRT5, KRT6A, KRT7, LGALS7B, LTB, LYL1, MAF1, MGP, MIF, MLEC, MT2A, MTDH, MYDGF, MYH9, MYL9, NAA38, NDUFA3, NEDD9, NKG7, NOP53, PAM16, PECAM1, PFN1, PNRC1, POLR2J, PRSS23, PTPRCAP, RBKS, RBPMS, RGCC, RHOB, RTN4, S100A10, S100A8, SDF4, SEC61G, SERF2, SERP1, SFPQ, SNRPE, SOX17, TAGLN, TAGLN2, TCF25, TERF2IP, THBS1, TINAGL1, TM4SF1, TMA7, TMEM165, TMEM258, TMUB1, TOMM7, TPGS1, TPM4, TRADD, TRIR, TRMT112, TYMP, UACA, UQCR11, UQCRQ, VIM, VWF, YBX1

Column: 12943_2021_1419_MOESM13_ESM.xls-C19_TC-13-Unnamed_0; 12943_2021_1419_MOESM13_ESM.xls-C19_TC-13-Gene
Caption: after initial sampling (Fig. 7 A). The single malignant clone (Fig. 7 B-C, Tables S10-S**12**)  Additional file 13: Table S12
Genes (43): AHR, ANKRD11, B2M, BTG1, CCL17, CCND2, CCR4, CD52, CD63, CD74, CST3, CTSC, DDHD1, DUSP1, EEF1A1, EEF1D, EEF2, FAU, GZMB, HLA-DRA, HNRNPAB, IFITM1, IKZF2, IL2RA, IQGAP1, KRT14, LAMP2, LGALS7B, MBNL1, MPHOSPH8, MYL12B, NACA, NKG7, PFN1, PNRC1, PTPRC, RACK1, S100A8, SH3BGRL3, STK17A, TMSB10, TMSB4X, TPT1

Column: 12943_2021_1419_MOESM13_ESM.xls-C20_DC-3-Unnamed_0; 12943_2021_1419_MOESM13_ESM.xls-C20_DC-3-Gene
Caption: after initial sampling (Fig. 7 A). The single malignant clone (Fig. 7 B-C, Tables S10-S**12**)  Additional file 13: Table S12
Genes (30): ALDH2, ATP5ME, BTG1, COX17, CST3, CYBA, DUSP1, EEF1A1, FTH1, GAPDH, KRT14, LGALS2, LGALS7B, MAP2K1, MARCKS, MYO1E, NOP53, NRP2, PABPC1, PFN1, PNRC1, REL, RTN4, SNRPE, SPI1, TMA7, TPGS1, TRADD, TYMP, YBX1

Column: 12943_2021_1419_MOESM13_ESM.xls-C21_MFB-Unnamed_0; 12943_2021_1419_MOESM13_ESM.xls-C21_MFB-Gene
Caption: after initial sampling (Fig. 7 A). The single malignant clone (Fig. 7 B-C, Tables S10-S**12**)  Additional file 13: Table S12
Genes (23): AHNAK, APOE, BTG1, CST3, DUSP1, EDNRA, FILIP1L, FTH1, GZMB, ID4, IER2, IGFBP7, JUN, KRT14, MLEC, NOP53, PNRC1, SOD3, TGFBI, TNC, TPGS1, TYMP, YBX1

Column: 12943_2021_1419_MOESM13_ESM.xls-C22_PDC-Unnamed_0; 12943_2021_1419_MOESM13_ESM.xls-C22_PDC-Gene
Caption: after initial sampling (Fig. 7 A). The single malignant clone (Fig. 7 B-C, Tables S10-S**12**)  Additional file 13: Table S12
Genes (12): CDC73, COX8A, CST3, CYBA, DUSP1, IL32, KRT14, MT2A, PNRC1, RNF181, UQCR11, YBX1

Column: 12943_2021_1419_MOESM11_ESM.xlsx-Clustermarker_MF309-Unnamed_0; 12943_2021_1419_MOESM11_ESM.xlsx-Clustermarker_MF309-gene
Caption: after initial sampling (Fig. 7 A). The single malignant clone (Fig. 7 B-C, Tables S**10**)  Additional file 11: Table S10
Genes (201): A2M, ACKR1, ACTA2, ADIRF, AHR, AIF1, BANK1, C1QA, C1QC, C1orf54, C3, CALCRL, CALD1, CASP8, CCL13, CCL14, CCL17, CCL18, CCL19, CCL21, CCL22, CCL4, CCL4L2, CCL5, CCR4, CD37, CD3G, CD69, CD79A, CD79B, CD83, CD8A, CEMIP, CENPF, CLEC10A, CLU, COL1A1, COL1A2, COL3A1, COL6A2, COXFA4L2, CPVL, CREM, CSF2, CSF2RA, CST3, CTLA4, CTSW, CXCL13, CXCL14, CXCR4, DCN, DDIT4, DMKN, DNAJB1, DNASE1L3, DUT, EEF1A1, ENG, F13A1, FABP4, FCER1A, FCER2, FDCSP, FGFBP2, FOXP3, FSCN1, FTL, FXYD2, FYB1, GBP5, GIMAP4, GIMAP7, GNG11, GNLY, GPR183, GZMA, GZMB, GZMH, GZMK, H1-4, H2AZ1, H4C3, HLA-DPA1, HLA-DPB1, HLA-DQA1, HLA-DRA, HLA-DRB1, HMGB2, HMGN2, HSPA1B, ICOS, IFNG, IKZF2, IL10RA, IL1B, IL2RA, IL7R, IRF7, IRF8, ITM2A, JCHAIN, KLRB1, KRT14, KRT16, KRT5, KRT6A, KRT7, KRT81, KRT86, KRTDAP, LAMP3, LAT, LDHB, LGALS2, LGALS7B, LILRA4, LIMCH1, LMNA, LNPEP, LTB, LY6D, LYZ, MCM7, MEF2C, MGP, MMP12, MMRN1, MS4A1, MT-ATP8, MT-CO2, MT-CO3, MT-CYB, MT-ND2, MT-ND3, MT-ND4, MT2A, MYL9, NCF1, NKG7, NME1, PASK, PLAAT3, PLAC8, PLD4, PLVAP, PTGDS, PTPRC, PTTG1, RALGPS2, RAMP2, RASSF4, RESF1, RGS1, RGS16, RGS5, RNASE1, RNF213, RPA3, RPL10, RPL22L1, RSRP1, S100A8, S100B, SARAF, SELE, SELENOP, SELL, SFN, SLC25A5, SLC2A3, SLC40A1, SPARC, SPARCL1, STMN1, SYNE2, TAGAP, TAGLN, TCF4, TCL1A, TFF3, TFPI, TIGIT, TIMP1, TM4SF1, TMPRSS11E, TNFAIP3, TNFRSF4, TOP2A, TPM2, TSC22D3, TTN, TUBA1B, TUBB, TXN, TYROBP, UBE2C, XCL1, XCL2, ZFP36, ZFP36L2
